Paper: PMC7000805
Gene lists read by software from the paper's tables and supplementary files (Rummagene). Names were converted to human gene symbols, whatever the organism studied; row order is not kept.

Column: main.nxml--Formula_Code; main.nxml--Formula_code
Caption: titration method. The results of percentage moisture content and percentage yield are tabulated in **Table 9**  Percentage moisture content and percentage yield of all the formulation prepared while optimization of formulaF2F3F4F5F6F7F8F9F10
Genes (9): ATP5PF, F10, F11, F2, F3, F5, F7, F8, F9

Column: main.nxml--Formulation_code
Genes (8): ATP5PF, F10, F2, F3, F5, F7, F8, F9
